Paper: PMC4755447
Gene lists read by software from the paper's tables and supplementary files (Rummagene). Names were converted to human gene symbols, whatever the organism studied; row order is not kept.

Column: supp_djv326_jnci_JNCI_14_0950_s01.docx-0-Symbol
Caption: Supplementary Data
Genes (6): GLS IFIT2 KCNN2 RBFOX2 ST3GAL1 UBALD2

Column: supp_djv326_jnci_JNCI_14_0950_s01.docx-5-Gene_Symbol
Caption: Supplementary Data
Genes (258): ABCA1 ABCC9 AGPS ANGPTL1 ARHGAP11A ARHGDIA ARHGEF39 ARID5B ARPC3 ASPM ATAD2 AURKA AURKB B3GALT2 BIRC5 BRCA2 BRIP1 BST1 BTRC BUB1 BUB1B C18orf54 CA12 CACUL1 CALCRL CCNB2 CD36 CD55 CDC25C CDC45 CDCA3 CDCA8 CDCP1 CDH7 CDK1 CDKN2C CDT1 CEACAM7 CENPE CENPK CEP55 CIZ1 CKS1B CLEC4C CLYBL CNOT6 CNTN2 CNTN4 COCH COP1 CORO1C COX7C CXCL11 DDIAS DDX19B DEF8 DESI2 DHCR24 DLGAP5 DNAI4 DSP DTL DUSP7 DYRK1B E2F8 EI24 ENHO EPHB1 EQTN ERGIC1 ERICH1 ERO1A ESRP1 EVA1A FAH FANCD2 FBN1 FBRSL1 FBXL17 FBXW7 FNDC5 FOXM1 FOXP2 FXN GALK1 GALNT16 GASK1A GFRA2 GINS4 GNAL GRM1 GUCD1 H1-2 HADHA HIPK2 HJURP HMGA1 HMGA2 IGFBP4 IGFBP5 IL6R IQGAP1 IQGAP3 KCNQ5 KDM7A KERA KIF11 KIF14 KIF1C KIF23 KIF2C KIFC1 LAMP1 LDB2 LIG3 LIPJ LMF1 LPA LPL LRAT LSR LY6E LY6G5C LZTFL1 MAPT MARCKSL1 MAST3 MCM10 MELK MELTF MIS18BP1 MKI67 MMAA MMP16 MMP24 MRO MTCH2 MXD1 MXRA8 MYBL2 MYT1L NCAPG NCBP2 NCEH1 NDC80 NME4 NMU NR4A3 NR6A1 NTRK2 NUF2 NUSAP1 OIP5 OSGIN1 P2RX5 PAK4 PBK PCBP2 PCDHAC2 PDE1A PEX13 PHKG2 PKIB PLCL1 PPIF PRC1 PRXL2B PSAT1 PTRH1 QKI RAB3C RAD51 RAD51B RALGAPA1 RBL1 RECQL4 RET RHNO1 RIC1 RNF152 RNF17 RNF187 RNF19A ROMO1 RPL15 RPS6KA1 RRM2 RSKR S100A11 S1PR3 SACK1D SCD SCD5 SCEL SCNN1G SDC3 SEC16B SELENON SH3GL1 SH3KBP1 SHKBP1 SIRT4 SKIDA1 SLC12A2 SLC16A3 SLC1A4 SLC26A1 SLC27A5 SLC2A3 SLC33A2 SLC51B SLC6A11 SLC7A1 SMARCA5 SMC1A SOX17 SPC24 SPIRE2 SPOCK1 SRSF11 SRSF7 ST3GAL1 STING1 STX10 SYNPO2L SYTL3 SZRD1 TAF7L TBC1D16 TBC1D31 TEAD2 TICRR TIMP3 TK1 TKT TMEM64 TMIE TNC TNNI3 TOP2A TP53INP1 TPX2 TRIAP1 TRMU TSPYL1 UBE2C UBE2T UCP2 UNC5A USP46 VPS4A VPS53 WNT5A WSCD2 XYLT1 ZFR2 ZNF385B ZNF85

Column: supp_djv326_jnci_JNCI_14_0950_s01.docx-7-Gene_Symbol
Caption: Supplementary Data
Genes (79): ABCC9 AGPS ARHGEF39 ASPM B3GALT2 BIRC5 CALCRL CD55 CDK1 CENPE COCH CXCL11 DDX19B DNAI4 DSP DTL DUSP7 EI24 ENHO ERICH1 FAH FNDC5 FXN GASK1A GLS HIPK2 IFIT2 IL6R IQGAP1 KCNN2 KIF23 KIF2C KIFC1 MARCKSL1 MRO MTCH2 MXD1 MYBL2 NCBP2 NME4 NMU NR6A1 NTRK2 NUSAP1 P2RX5 PAK4 PDE1A PHKG2 PKIB RBFOX2 RHNO1 RNF187 RPL41 RPS6KA1 RRM2 S100A11 SCEL SCNN1G SH3GL1 SH3KBP1 SHKBP1 SKIDA1 SLC26A1 SLC33A2 SLC51B SMC1A ST3GAL1 SYNPO2L SZRD1 TBC1D31 TEAD2 TKT TMEM64 TMIE TSPYL1 UBALD2 UCP2 XYLT1 ZNF385B
